Paper: PMC9307320 (part 5 of 25)
Source: Rummagene, which extracts columns of genes from supplementary tables. Genes are given as human symbols even where the study used another organism, and not in the table's order.

Column: si_table_6_ddac043.xlsx-fibroblast-ensembl_id
Caption: (n = 10) and neovascular AMD (n = 2) donors across all cell populations (**Supplementary Material, Table S6**)  Click here for additional data file
Genes (1541): A2M, ABCA8, ABHD5, ABI3BP, ABLIM1, ACADVL, ACAP2, ACSL3, ACSL4, ACTB, ACTG1, ACTN1, ACTN4, ACTR2, ADAMTS1, ADAMTSL3, ADD1, ADD3, ADH1B, ADH5, ADI1, ADIRF, ADM, AEBP1, AFF4, AGT, AHCYL1, AHI1, AHNAK, AIG1, AK3, AKAP12, AKAP13, AKAP9, ALDH1A1, ALDH1A2, ALDH2, ALDH7A1, ALKAL2, ALKBH7, AMD1, ANAPC11, ANAPC16, ANGPT1, ANGPTL4, ANK3, ANKH, ANKRD11, ANKRD12, ANP32B, ANP32E, ANTXR1, ANXA1, ANXA11, ANXA2, ANXA5, ANXA6, ANXA7, AP2M1, AP2S1, APLP2, APOD, APOE, APP, APRT, ARF1, ARF4, ARGLU1, ARHGAP21, ARHGAP29, ARHGAP42, ARHGAP5, ARHGDIA, ARHGDIB, ARID1B, ARID4B, ARID5B, ARIH1, ARL1, ARL2, ARL3, ARL4D, ARL5B, ARL6IP1, ARL6IP5, ARLN, ARPC2, ARPC3, ARPC5, ARPP19, ARRDC3, ASH1L, ASPH, ATF3, ATF4, ATF7IP, ATOX1, ATP1A1, ATP1B1, ATP1B3, ATP2A2, ATP5F1A, ATP5F1B, ATP5F1C, ATP5F1D, ATP5F1E, ATP5IF1, ATP5MC2, ATP5MC3, ATP5ME, ATP5MF, ATP5MG, ATP5MJ, ATP5MK, ATP5PD, ATP5PF, ATP5PO, ATP6AP2, ATP6V0E1, ATP6V1F, ATP6V1G1, ATRAID, ATRX, AURKAIP1, B2M, BAG3, BAMBI, BASP1, BAZ1B, BBX, BCAP29, BCL6, BCLAF1, BDH2, BEX3, BEX4, BGN, BHLHE40, BICC1, BLMH, BLOC1S1, BLTP1, BLVRB, BMP5, BMPR2, BNIP3L, BOC, BOD1L1, BPNT2, BPTF, BRD2, BRD4, BRI3, BRK1, BSG, BST2, BTF3, BTG1, BTG2, BTG3, BZW1, C11orf58, C11orf96, C12orf57, C19orf53, C1QTNF1, C1R, C1RL, C1S, C3, C6orf62, CA12, CACYBP, CALCOCO2, CALD1, CALM1, CALM2, CALM3, CALR, CALU, CAMK2D, CAMK2N1, CAMLG, CANX, CAPNS1, CAPZB, CAST, CAVIN1, CBX3, CCDC68, CCDC71L, CCDC80, CCDC85B, CCL2, CCL26, CCN1, CCN2, CCND1, CCND2, CCNI, CCNL1, CCT3, CCT7, CD151, CD164, CD302, CD40, CD47, CD59, CD63, CD74, CD81, CD9, CD99, CDC42, CDC42BPA, CDH11, CDKN1A, CDKN1C, CDO1, CDV3, CEBPB, CEBPD, CFAP97, CFD, CFH, CFL1, CFLAR, CHCHD10, CHCHD2, CHD1, CHD2, CHD3, CHD4, CHD9, CHI3L1, CHI3L2, CHMP1B, CHMP2A, CHMP2B, CHMP3, CHMP5, CHURC1, CIAO2B, CIRBP, CITED2, CLEC11A, CLIC1, CLIC4, CLIP1, CLK1, CLMP, CLTA, CLTB, CLU, CMPK1, CNBP, CNN3, CNTFR, CNTN1, COL10A1, COL1A1, COL1A2, COL25A1, COL3A1, COL4A1, COL4A2, COL6A1, COL6A2, COL8A1, COL8A2, COMMD6, COMT, COPE, COPS9, COPZ2, COX14, COX15, COX17, COX20, COX4I1, COX5B, COX6A1, COX6B1, COX6C, COX7A1, COX7A2, COX7A2L, COX7B, COX7C, COX8A, COXFA4, CP, CPE, CPED1, CPNE3, CPQ, CPXM1, CRABP1, CREBRF, CREM, CRIM1, CRISPLD2, CRYAB, CSDE1, CSNK1A1, CSRNP1, CSRP1, CSRP2, CST3, CSTB, CTHRC1, CTNNA1, CTNNAL1, CTNNB1, CTSB, CTSC, CTSD, CTSF, CTSK, CTSL, CTSO, CTSZ, CUTA, CUX1, CXCL12, CXCL2, CYB5A, CYB5R3, CYBA, CYBRD1, CYCS, CYP1B1, CYP4X1, DAB2, DAD1, DBI, DCN, DCTN3, DDAH2, DDIT3, DDIT4, DDIT4L, DDR2, DDT, DDX17, DDX18, DDX21, DDX24, DDX3X, DDX5, DDX6, DEK, DEPP1, DHRS3, DHX36, DIO2, DKK3, DMD, DNAJA1, DNAJB1, DNAJB14, DNAJB4, DNAJB6, DNAJB9, DNAJC1, DNAJC15, DNAJC3, DNAJC8, DPYSL2, DPYSL3, DRAP1, DSE, DST, DSTN, DTWD1, DUSP1, DUSP5, DUT, DYNC1H1, DYNC1I2, DYNC1LI2, DYNLL1, DYNLRB1, EBF1, ECE1, ECH1, ECHS1, ECRG4, EDF1, EDN3, EEA1, EEF1A1, EEF1B2, EEF1D, EEF2, EFEMP1, EFEMP2, EFNB2, EGFL6, EGFR, EGR1, EID1, EIF1, EIF1AX, EIF1B, EIF2S2, EIF3A, EIF3E, EIF3F, EIF3G, EIF3H, EIF3I, EIF3J, EIF3K, EIF4A2, EIF4A3, EIF4B, EIF4G2, EIF4H, EIF5, EIF5A, EIF5B, ELL2, ELOB, ELOC, EMC7, EMCN, EMILIN1, EMP1, EMP2, EMP3, ENG, ENO1, ENY2, EPAS1, EPB41L2, EPHX1, EPS8, ERH, ERLEC1, ERP29, ERRFI1, ESD, ETF1, ETFB, ETS2, F3, FABP4, FABP5, FAM107A, FAM107B, FAM133B, FAM3C, FAM43A, FAU, FBLN1, FBLN5, FBN1, FBXO32, FCGRT, FERMT2, FGF7, FGFR1, FGFR1OP2, FHL1, FHL2, FILIP1L, FIS1, FKBP1A, FKBP2, FKBP5, FKBP8, FLNA, FLRT2, FMNL2, FMOD, FN1, FNDC3A, FNDC3B, FOS, FOSB, FOSL2, FOXC1, FOXF2, FOXO3, FOXP1, FRMD6, FRZB, FSTL1, FTH1, FTL, FUS, FXR1, G0S2, GABARAPL1, GABARAPL2, GADD45A, GADD45B, GADD45GIP1, GAPDH, GAS1, GAS6, GBP2, GCC2, GCSH, GDF15, GEM, GGT5, GHITM, GINM1, GLG1, GLO1, GLS, GLUL, GMDS, GNAI2, GNAS, GNB1, GNB2, GNG11, GNG5, GOLGA4, GOLGB1, GOLIM4, GPBP1, GPC3, GPM6B, GPNMB, GPRC5A, GPX3, GPX4, GRINA, GSN, GSPT1, GSTM3, GSTO1, GSTP1, GTF2A2, GTF2B, GTF2I, GUCY1A1, GUK1, GULP1, H1-10, H2AJ, H2AX, H2AZ1, H2AZ2, H3-3A, H3-3B, H4C3, HBP1, HDDC2, HDGFL3, HDLBP, HERPUD1, HES1, HEXIM1, HHIP, HIF1A, HIGD1A, HINT1, HIPK2, HLA-A, HLA-B, HLA-C, HLA-E, HMGB1, HMGB2, HMGN1, HMGN2, HMGN3, HMOX1, HNRNPA0, HNRNPA1, HNRNPA2B1, HNRNPA3, HNRNPAB, HNRNPC, HNRNPD, HNRNPDL, HNRNPF, HNRNPH1, HNRNPH3, HNRNPK, HNRNPM, HNRNPR, HNRNPU, HOOK3, HP1BP3, HSBP1, HSP90AA1, HSP90AB1, HSP90B1, HSPA1A, HSPA1B, HSPA5, HSPA8, HSPA9, HSPB1, HSPB6, HSPD1, HSPE1, HSPH1, HTATSF1, HTRA1, ICAM1, ID1, ID2, ID3, ID4, IDI1, IDS, IER2, IER3, IER5, IER5L, IFI16, IFI6, IFITM1, IFITM2, IFITM3, IFNAR1, IFNGR2, IFRD1, IGFBP2, IGFBP3, IGFBP4, IGFBP5, IGFBP6, IGFBP7, IL1R1, IL33, IL6, IL6ST, INTS6, IRF1, IRF2BP2, IRX2, ISCU, ISLR, ISYNA1, ITGA8, ITGAV, ITGB1, ITGB5, ITGBL1, ITM2B, ITPRID2, JAG1, JAK1, JAM3, JCAD, JMJD1C, JTB, JUN, JUNB, JUND, KANK2, KCNE4, KCTD12, KDELR1, KDELR2, KDM6B, KHDRBS1, KIF5B, KLF10, KLF2, KLF4, KLF9, KMT2A, KMT2E, KRT10, KTN1, LAMA4, LAMB1, LAMP1, LAMP2, LAMTOR4, LAMTOR5, LAP3, LAPTM4A, LDB2, LDHA, LDHB, LEPR, LEPROT, LGALS1, LGALS3, LGALS3BP, LHFPL6, LIFR, LIMA1, LIMCH1, LIMS1, LITAF, LMAN1, LMCD1, LMNA, LMO3, LMO4, LONP2, LPIN1, LPL, LPP, LRP1, LRPAP1, LSM3, LSP1, LTBP2, LTBP3, LTBP4, LUC7L3, LUM, LXN, LY6E, MACF1, MAF, MAFB, MAFF, MAGED2, MAN1C1, MAP1B, MAP1LC3A, MAP1LC3B, MAP3K20, MAP9, MAPK10, MARCKS, MAT2A, MBNL1, MBNL2, MCL1, MDH1, MDK, MEDAG, MESD, METAP2, METTL9, MFAP4, MFGE8, MGP, MGST1, MGST3, MICOS10, MIDN, MIER1, MIF, MKNK2, MMP2, MORF4L1, MORF4L2, MPC2, MPHOSPH8, MPZL1, MRC2, MRFAP1, MRNIP, MRPL20, MRPL33, MRPL51, MRPS21, MRPS6, MT1A, MT1E, MT1M, MT1X, MT2A, MTCH1, MTDH, MTPN, MXI1, MXRA7, MXRA8, MYADM, MYC, MYCBP2, MYH10, MYL12A, MYL12B, MYL6, MYL9, MYLIP, MYLK, MYOC, MZT2B, N4BP2L2, NAA38, NABP1, NACA, NAMPT, NAP1L1, NASP, NAV1, NBDY, NCKAP1, NCOA7, NDFIP1, NDN, NDNF, NDRG1, NDUFA1, NDUFA11, NDUFA13, NDUFA2, NDUFA3, NDUFA5, NDUFAB1, NDUFAF3, NDUFB1, NDUFB10, NDUFB11, NDUFB2, NDUFB3, NDUFB4, NDUFB5, NDUFB7, NDUFB8, NDUFC1, NDUFC2, NDUFS4, NDUFS5, NDUFS6, NDUFS7, NDUFS8, NECAB1, NEDD8, NENF, NET1, NFAT5, NFE2L2, NFIA, NFIB, NFIC, NFIL3, NFIX, NFKBIA, NFKBIZ, NHERF2, NID1, NIPBL, NKTR, NME3, NNMT, NONO, NOP53, NPC2, NPM1, NR1D1, NR2F1, NR2F2, NR3C1, NR4A1, NR4A3, NRP1, NRP2, NSA2, NSD3, NUCB1, NUCB2, NUCKS1, NUCLEOLIN, NUDC, NUDT4, NUFIP2, NUPR1, OAF, OAT, OAZ1, OCIAD1, ODC1, ODF2L, OGN, OLFML3, OMD, OSBPL1A, OSBPL8, OSMR, OST4, OSTC, OTULINL, P4HB, PA2G4, PABPC1, PAIP2, PAK2, PALLD, PAPOLA, PAPSS2, PARK7, PARVA, PBX1, PCBP1, PCBP2, PCF11, PCM1, PCMTD1, PCNP, PCOLCE, PCP4, PCYOX1, PDCD4, PDE1C, PDGFRA, PDGFRB, PDIA3, PDIA6, PDK4, PDLIM2, PDLIM5, PEBP1, PFDN2, PFDN5, PFKFB3, PFN1, PGAM1, PGF, PGK1, PGRMC1, PHACTR2, PHC2, PHF3, PHIP, PHLDA1, PHLDB2, PHPT1, PI16, PID1, PIEZO2, PIK3R1, PIM1, PITPNC1, PITX1, PITX2, PJA2, PKDCC, PKIG, PKM, PLA2G2A, PLAAT4, PLAC9, PLAGL1, PLAT, PLCG2, PLD3, PLEKHA6, PLEKHG2, PLIN2, PLK2, PLPP1, PLPP3, PLSCR1, PLXNC1, PMEPA1, PMP22, PNISR, PNN, PNRC1, PNRC2, POLR2A, POLR2L, POMP, POR, PPA1, PPDPF, PPFIA1, PPIA, PPIB, PPIG, PPP1CB, PPP1R10, PPP1R12A, PPP1R12B, PPP1R15A, PPP1R2, PRDM2, PRDX1, PRDX2, PRDX5, PRDX6, PRELP, PRKAR1A, PRKDC, PRNP, PRP4K, PRRC2C, PRRX1, PRRX2, PSAP, PSIP1, PSMA1, PSMA2, PSMA3, PSMA7, PSMB1, PSMB3, PSMB4, PSMB5, PSMC5, PSMD8, PSME1, PSME2, PTBP1, PTEN, PTGDS, PTGES3, PTGS2, PTMA, PTMS, PTN, PTP4A1, PTP4A2, PTPN13, PTPRA, PTTG1IP, PTX3, PURA, QKI, RAB13, RAB14, RAB1A, RAB21, RAB2A, RAB34, RAB5A, RAB7A, RABAC1, RABGAP1L, RAC1, RACK1, RAD21, RAMP2, RAN, RANBP1, RAP1B, RARRES1, RARRES2, RASD1, RB1CC1, RBBP4, RBBP6, RBBP7, RBIS, RBM25, RBM3, RBM39, RBM8A, RBMS1, RBMS3, RBMX, RBP1, RBP4, RBPJ, RBPMS, RBX1, RCAN1, RCAN2, RCN2, RDH10, RDX, REEP5, RERE, REV3L, RGCC, RGS16, RGS5, RHBDD2, RHEB, RHOA, RHOB, RHOBTB3, RHOC, RNASEH2C, RND3, RNF7, RNH1, RO60, ROCK1, ROCK2, ROMO1, RORA, RORB, RPL10, RPL10A, RPL11, RPL12, RPL13, RPL13A, RPL14, RPL15, RPL17, RPL18, RPL18A, RPL19, RPL21, RPL22, RPL22L1, RPL23, RPL23A, RPL24, RPL26, RPL27, RPL27A, RPL28, RPL29, RPL3, RPL30, RPL31, RPL32, RPL34, RPL35, RPL35A, RPL36, RPL36A, RPL36AL, RPL37, RPL37A, RPL38, RPL39, RPL4, RPL41, RPL5, RPL6, RPL7, RPL7A, RPL8, RPL9, RPLP0, RPLP1, RPLP2, RPN2, RPS10, RPS11, RPS12, RPS13, RPS14, RPS15, RPS15A, RPS16, RPS17, RPS18, RPS19, RPS19BP1, RPS2, RPS20, RPS21, RPS23, RPS24, RPS25, RPS26, RPS27, RPS27A, RPS27L, RPS28, RPS29, RPS3, RPS3A, RPS4X, RPS4Y1, RPS5, RPS6, RPS7, RPS8, RPS9, RPSA, RRAS, RRBP1, RSF1, RSL24D1, RSPO2, RSPO3, RSRC2, RSRP1, RTF1, RTN4, RTRAF, RWDD1, RYBP, S100A10, S100A11, S100A13, S100A4, S100A6, S1PR3, SAA1, SAMD11, SAP18, SAR1A, SARAF, SARS1, SAT1, SAT2, SAV1, SBDS, SCAF11, SCARA5, SCOC, SCP2, SCPEP1, SCUBE1, SDC2, SDC4, SDCBP, SDHD, SDS, SEC11A, SEC31A, SEC61B, SEC61G, SEC62, SEC63, SELENBP1, SELENOF, SELENOH, SELENOK, SELENOM, SELENOP, SELENOS, SELENOT, SELENOW, SEM1, SEMA4A, SEPTIN11, SEPTIN2, SEPTIN7, SERBP1, SERF2, SERINC1, SERINC3, SERP1, SERPINB1, SERPINB6, SERPINE1, SERPINE2, SERPINF1, SERPING1, SERPINH1, SERTAD1, SESN3, SET, SETBP1, SF1, SF3B1, SF3B2, SF3B6, SFPQ, SFRP4, SH3BGRL, SH3BGRL3, SH3BP5, SH3YL1, SIVA1, SKIL, SKP1, SLC12A2, SLC25A3, SLC25A36, SLC25A37, SLC25A5, SLC25A6, SLC2A3, SLC38A2, SLC39A14, SLC3A2, SLC40A1, SLC44A1, SLC4A7, SLC5A3, SLC7A8, SLIRP, SLIT3, SLPI, SMAD3, SMAD9, SMARCA2, SMARCA5, SMIM14, SMOC1, SMOC2, SNRNP70, SNRPB2, SNRPD2, SNRPD3, SNRPE, SNRPF, SNRPG, SNRPN, SNTB2, SNU13, SNX3, SOCS3, SOD1, SOD3, SON, SORBS2, SOX4, SP100, SPAG9, SPARC, SPARCL1, SPART, SPCS1, SPCS2, SPINT2, SPTAN1, SPTBN1, SQSTM1, SREK1, SRGN, SRI, SRP14, SRP9, SRRM1, SRRM2, SRSF11, SRSF2, SRSF3, SRSF4, SRSF5, SRSF6, SRSF7, SRSF9, SSB, SSBP1, SSBP3, SSPN, SSR2, SSR3, SSR4, ST13, STAG2, STAT3, STAU1, STK39, STMN1, STOM, SUB1, SUGT1, SULF1, SULF2, SUMO1, SUMO2, SUPT5H, SVIL, SYF2, SYNE1, SYNPO2, TACC1, TAF1D, TAF7, TAGLN, TAGLN2, TALDO1, TAX1BP1, TBCA, TBL1XR1, TCEA1, TCEAL2, TCEAL3, TCEAL4, TCEAL9, TCF25, TCF4, TERF2IP, TGFBI, TGFBR2, TGFBR3, TGM2, TGOLN2, THBS1, THRAP3, THSD4, THY1, TIAM1, TIMP1, TIMP2, TIMP3, TIPARP, TJP1, TKT, TLE5, TLN1, TM4SF1, TM9SF3, TMA7, TMBIM4, TMBIM6, TMCO1, TMED10, TMED2, TMEFF2, TMEM14C, TMEM165, TMEM176A, TMEM176B, TMEM230, TMEM256, TMEM258, TMEM50A, TMEM59, TMEM98, TMOD3, TMSB10, TMSB4X, TMT1A, TNFAIP2, TNFAIP6, TNFRSF1A, TNNC1, TNPO1, TNRC6B, TNS3, TOB1, TOMM20, TOMM7, TOP1, TOR1AIP2, TPD52L1, TPI1, TPM1, TPM2, TPM4, TPR, TPT1, TRA2A, TRA2B, TRAM1, TRDN, TRIB1, TRIM8, TRIP11, TRIR, TRMT112, TSC22D1, TSC22D2, TSC22D3, TSPAN3, TSPAN4, TSPAN8, TSPO, TSPYL1, TSPYL2, TTC3, TUBA1A, TUBA1B, TUBA1C, TUBB, TUBB4B, TUT4, TXN, TXNIP, TXNRD1, U2SURP, UACA, UAP1, UBA52, UBB, UBC, UBE2B, UBE2D3, UBE2H, UBE2I, UBE2S, UBL5, UBXN1, UBXN4, UFC1, UGCG, UGP2, UQCR10, UQCR11, UQCRB, UQCRH, UQCRQ, USP53, UTRN, UXT, VAMP2, VAMP5, VAPA, VASN, VCAM1, VCAN, VCL, VCP, VDAC1, VDAC2, VEGFB, VIM, VMO1, VMP1, VPS28, WAC, WASF2, WDR83OS, WFDC2, WLS, WNK1, WSB1, WTAP, WWTR1, XBP1, XRCC5, XRCC6, YAP1, YBX1, YBX3, YME1L1, YPEL3, YTHDC1, YWHAB, YWHAE, YWHAG, YWHAH, YWHAQ, YWHAZ, YY1, ZBED11, ZBTB16, ZBTB20, ZBTB7A, ZC3H13, ZCCHC24, ZEB1, ZEB2, ZFAND5, ZFHX3, ZFP36, ZFP36L1, ZFP36L2, ZMAT3, ZNF106, ZNF207, ZNF292, ZNF428, ZNF503, ZNF638, ZNF706, ZNHIT1, ZRANB2

Column: si_table_6_ddac043.xlsx-macrophage-inf-gene
Caption: (n = 10) and neovascular AMD (n = 2) donors across all cell populations (**Supplementary Material, Table S6**)  Click here for additional data file
Genes (1360): AAK1, ABCA1, ABHD5, ABL2, ABRACL, ACADVL, ACOD1, ACOT9, ACSL1, ACSL4, ACTB, ACTG1, ACTN4, ACTR2, ACTR3, ADA2, ADAM10, ADAM17, ADGRE2, ADGRE5, ADM, AFF4, AGFG1, AHNAK, AHR, AHSA1, AIF1, AKAP13, AKIRIN2, ALDH2, AMD1, ANKLE2, ANKRD11, ANKRD12, ANP32A, ANP32B, ANPEP, ANXA1, ANXA11, ANXA2, ANXA5, AOAH, AP1S2, AP2S1, APLP2, APOBEC3A, APOC1, APOE, APRT, AQP9, AREG, ARF1, ARF4, ARF6, ARFGAP3, ARGLU1, ARHGDIA, ARHGDIB, ARHGEF2, ARID4B, ARL4A, ARL5B, ARL6IP1, ARL6IP5, ARL8B, ARLN, ARPC1B, ARPC2, ARPC3, ARPC4, ARPC5, ARRB2, ASAH1, ASPH, ATF3, ATF4, ATG3, ATOX1, ATP13A3, ATP1A1, ATP1B3, ATP2A2, ATP2B1, ATP5F1B, ATP5F1D, ATP5F1E, ATP5MC2, ATP5MC3, ATP5ME, ATP5MF, ATP5MG, ATP5MJ, ATP5MK, ATP5PB, ATP5PD, ATP5PF, ATP5PO, ATP6AP1, ATP6AP2, ATP6V0B, ATP6V0D1, ATP6V0E1, ATP6V1B2, ATP6V1F, ATP6V1G1, AZIN1, B2M, B3GNT5, B4GALT1, B4GALT5, BACH1, BAG3, BASP1, BAX, BAZ1A, BCAP31, BCL10, BCL2A1, BCL3, BCLAF1, BHLHE40, BID, BIN2, BIRC3, BLOC1S1, BLOC1S6, BLVRB, BNIP2, BNIP3L, BOD1L1, BRD2, BRI3, BRK1, BSG, BST2, BTF3, BTG1, BTG2, BTG3, BZW1, C11orf58, C11orf96, C19orf38, C19orf53, C1QA, C1QB, C1QC, C1orf162, C3AR1, C5AR1, C6orf62, C9orf72, CACYBP, CALM1, CALM2, CALM3, CALR, CANX, CAP1, CAPN2, CAPNS1, CAPZA1, CAPZA2, CAPZB, CARD16, CASP1, CASP4, CAST, CBX3, CCDC71L, CCDC88A, CCL20, CCL3, CCL3L1, CCL4, CCL4L2, CCNI, CCNL1, CCRL2, CCT4, CCT5, CCT8, CD14, CD163, CD164, CD300A, CD300E, CD302, CD36, CD37, CD44, CD46, CD48, CD52, CD53, CD55, CD58, CD63, CD74, CD81, CD83, CD86, CD9, CD93, CD99, CDC37, CDC42, CDC42EP3, CDC42SE1, CDKN1A, CDKN1C, CDV3, CEBPB, CEBPD, CELF2, CFD, CFL1, CFLAR, CFP, CHCHD10, CHCHD2, CHD1, CHD2, CHD4, CHMP1B, CHMP2A, CHMP4B, CHORDC1, CHST7, CIAO2B, CIB1, CIRBP, CITED2, CLEC12A, CLEC2B, CLEC4E, CLEC7A, CLIC1, CLIC4, CLIP1, CLK1, CLTA, CLTC, CLU, CMTM6, CNBP, CNIH4, CNPY3, COMMD6, COPE, COPS9, CORO1A, COTL1, COX17, COX4I1, COX5A, COX5B, COX6A1, COX6B1, COX6C, COX7A2, COX7B, COX7C, COX8A, COXFA4, COXFA4L3, CPD, CPEB4, CPVL, CREBRF, CREG1, CREM, CRIP1, CSDE1, CSF1R, CSF3R, CSGALNACT2, CSNK1A1, CSNK2B, CSRNP1, CST3, CSTA, CSTB, CTNNA1, CTNNB1, CTSA, CTSB, CTSC, CTSD, CTSH, CTSL, CTSS, CTSZ, CUX1, CXCL16, CXCL2, CXCL3, CXCL8, CXCR4, CYBA, CYBB, CYCS, CYLD, CYP1B1, CYRIA, CYRIB, CYTH1, CYTIP, DAD1, DAZAP2, DBI, DDIT4, DDT, DDX17, DDX21, DDX3X, DDX3Y, DDX5, DDX6, DDX60L, DEDD2, DEK, DENND5A, DIAPH1, DICER1, DMXL2, DNAAF1, DNAJA1, DNAJA4, DNAJB1, DNAJB6, DNAJB9, DNAJC3, DNAJC7, DNAJC8, DNTTIP2, DOCK2, DOK2, DPYD, DPYSL2, DRAM1, DRAP1, DSE, DUSP1, DUSP2, DUSP5, DUSP6, DYNC1H1, DYNLL1, EDF1, EEF1A1, EEF1B2, EEF1D, EEF2, EFHD2, EGR1, EHBP1L1, EHD1, EIF1, EIF1AX, EIF1B, EIF2S2, EIF2S3, EIF3A, EIF3E, EIF3F, EIF3G, EIF3H, EIF3J, EIF3K, EIF3L, EIF3M, EIF4A2, EIF4A3, EIF4B, EIF4E, EIF4G2, EIF5, EIF5A, ELF1, ELL2, ELOB, ELOC, EMILIN2, EMP3, ENO1, ENY2, EPB41L3, EPC1, ERBIN, EREG, ERN1, ERP29, ETF1, ETS2, ETV3, EVI2B, EWSR1, EZR, FABP4, FABP5, FAM107B, FAM120A, FAM133B, FAU, FBP1, FCER1G, FCGR2A, FCGR3A, FCGRT, FCN1, FERMT3, FFAR2, FGD4, FGL2, FGR, FKBP1A, FKBP2, FKBP4, FKBP5, FLNA, FLOT1, FMNL1, FNBP1, FNDC3B, FNIP1, FNIP2, FOS, FOSB, FOSL2, FOXO3, FPR1, FTH1, FTL, FUS, FXR1, FXYD5, FYB1, G0S2, GABARAPL1, GADD45A, GADD45B, GAPDH, GBP1, GBP2, GBP3, GCA, GCH1, GDI2, GHITM, GJB2, GK, GLA, GLIPR1, GLIPR2, GLRX, GLS, GLUL, GMFG, GNAI2, GNAI3, GNAS, GNB1, GNB2, GNG2, GNG5, GNS, GOLGA4, GPBP1, GPCPD1, GPR132, GPR183, GPR84, GPSM3, GPX4, GRAMD1A, GRB2, GRINA, GRK2, GRN, GSTK1, GSTO1, GSTP1, GUK1, H1-10, H2AC25, H2AJ, H2AZ1, H2AZ2, H3-3A, H3-3B, HADHA, HAPSTR1, HBEGF, HBP1, HCK, HCLS1, HCST, HERPUD1, HES1, HES4, HIF1A, HIGD2A, HINT1, HIVEP1, HLA-A, HLA-B, HLA-C, HLA-DMA, HLA-DPA1, HLA-DPB1, HLA-DQA1, HLA-DQB1, HLA-DRA, HLA-DRB1, HLA-DRB5, HLA-E, HLA-F, HM13, HMGB1, HMGB2, HMGN2, HMOX1, HNRNPA1, HNRNPA2B1, HNRNPA3, HNRNPAB, HNRNPC, HNRNPD, HNRNPDL, HNRNPF, HNRNPH1, HNRNPK, HNRNPM, HNRNPU, HSBP1, HSP90AA1, HSP90AB1, HSP90B1, HSPA1A, HSPA1B, HSPA4, HSPA5, HSPA6, HSPA8, HSPA9, HSPB1, HSPD1, HSPE1, HSPH1, ICAM1, ID2, IDI1, IER2, IER3, IER5, IFI16, IFI30, IFITM2, IFITM3, IFNGR1, IFNGR2, IGF2R, IGSF6, IL10RA, IL1A, IL1B, IL1R2, IL1RN, IL6, IL6R, IL6ST, INSIG1, IQGAP1, IQGAP2, IRAK3, IRF1, IRF2BP2, IRF7, IRF8, ISG15, ISG20, ITGA5, ITGAX, ITGB1, ITGB2, ITM2B, IVNS1ABP, JAK1, JAML, JARID2, JMJD1C, JOSD1, JPT1, JTB, JUN, JUNB, JUND, KCTD12, KCTD20, KDM6B, KHDRBS1, KIF5B, KLF10, KLF2, KLF3, KLF4, KLF6, KMO, KMT2C, KMT2E, KPNA4, KTN1, KYNU, LACTB, LAIR1, LAMP1, LAMP2, LAMTOR4, LAMTOR5, LAP3, LAPTM4A, LAPTM5, LCP1, LCP2, LDHA, LDLR, LFNG, LGALS1, LGALS2, LGALS3, LGALS9, LILRA5, LILRB1, LILRB2, LILRB3, LILRB4, LIMD2, LIMS1, LIPA, LITAF, LMNA, LPCAT1, LPXN, LRP1, LRPAP1, LRRC25, LRRFIP1, LSP1, LST1, LTA4H, LY6E, LYN, LYPD2, LYST, LYZ, M6PR, MACF1, MACROH2A1, MAFB, MAFF, MAFG, MAP1LC3B, MAP2K1, MAP2K3, MAP3K2, MAP3K20, MAP3K8, MAP4K4, MAPK6, MAPRE1, MARCKS, MARCKSL1, MARCO, MAT2A, MBD2, MBNL1, MBP, MCL1, MCTP1, MECP2, METRNL, MFSD1, MFSD2A, MGAT1, MGP, MICOS10, MID1IP1, MIDN, MKNK2, MMP19, MNDA, MOB1A, MORF4L1, MORF4L2, MPEG1, MPP1, MRPL18, MRPL33, MRPS6, MS4A4A, MS4A6A, MS4A7, MSN, MSR1, MT-ATP6, MT-ATP8, MT-CO1, MT-CO2, MT-CO3, MT-CYB, MT-ND1, MT-ND2, MT-ND3, MT-ND4, MT-ND4L, MT-ND5, MT2A, MTCH1, MTDH, MTF1, MTPN, MTSS1, MXD1, MYADM, MYDGF, MYH9, MYL12A, MYL12B, MYL6, MYO1F, MYO1G, MYO9B, N4BP2L2, NAAA, NABP1, NACA, NAMPT, NANS, NAP1L1, NBN, NBPF19, NCF1, NCF2, NCKAP1L, NCOA4, NDRG1, NDUFA1, NDUFA11, NDUFA13, NDUFA2, NDUFA3, NDUFB1, NDUFB11, NDUFB2, NDUFB3, NDUFB4, NDUFB9, NDUFS5, NDUFS6, NEDD8, NEU1, NFAT5, NFE2L2, NFIL3, NFKB1, NFKB2, NFKBIA, NFKBID, NFKBIZ, NINJ1, NIPBL, NKG7, NLRP3, NOP10, NOP53, NPC2, NPM1, NR3C1, NR4A1, NR4A2, NR4A3, NRIP1, NSA2, NUCB1, NUCKS1, NUCLEOLIN, NUDC, NUFIP2, NUMB, NUP214, OAZ1, OAZ2, OGFRL1, OLR1, OS9, OSBPL8, OSER1, OSM, OST4, OSTF1, OTUD1, OXSR1, P2RX4, P4HA1, P4HB, PABPC1, PABPC4, PAG1, PAIP2, PAK2, PAPOLA, PAPSS2, PARK7, PARP14, PCBP1, PCBP2, PCF11, PDCD6IP, PDE4B, PDE4DIP, PDIA3, PDIA6, PECAM1, PELI1, PET100, PFDN5, PFKFB3, PFN1, PGAM1, PGD, PGK1, PGLS, PHACTR1, PHF20L1, PHLDA1, PHLDA2, PICALM, PIK3AP1, PILRA, PIM3, PKM, PLAC8, PLAUR, PLBD1, PLCG2, PLEK, PLEKHB2, PLIN2, PLK3, PLP2, PLSCR1, PLXNC1, PMAIP1, PNISR, PNP, PNPLA8, PNRC1, PNRC2, POLR1F, POLR2L, POMP, POU2F2, PPDPF, PPIA, PPIB, PPIF, PPP1CA, PPP1CB, PPP1R10, PPP1R12A, PPP1R15A, PPP1R15B, PPP4R2, PPT1, PRDX1, PRDX5, PRDX6, PRELID1, PRKAR1A, PRNP, PRPF40A, PRR13, PRRC2C, PSAP, PSEN1, PSMA4, PSMA7, PSMB1, PSMB3, PSMB4, PSMB9, PSMD8, PSME1, PSME2, PTBP3, PTEN, PTGER2, PTGES, PTGES3, PTGS2, PTMA, PTP4A2, PTPN1, PTPN12, PTPN6, PTPRC, PTPRE, PTX3, PURB, PYCARD, QKI, RAB10, RAB11FIP1, RAB1A, RAB20, RAB21, RAB2A, RAB31, RAB5C, RAB7A, RAB8B, RAC1, RAC2, RACK1, RAN, RAP1A, RAP1B, RAPGEF1, RAPGEF2, RASGEF1B, RB1CC1, RBBP6, RBM25, RBM3, RBM39, RBM47, RBM8A, RBMS1, RBPJ, RBX1, REL, RETN, REV3L, RGCC, RGS10, RGS2, RHEB, RHOA, RHOB, RHOC, RHOG, RHOQ, RILPL2, RIOK3, RIPK2, RIPOR2, RIT1, RNASE1, RNASE2, RNASET2, RNF13, RNF130, RNF144B, RNF149, RNF19B, RNF213, RNH1, ROCK1, ROMO1, RPL10, RPL10A, RPL11, RPL12, RPL13, RPL13A, RPL14, RPL15, RPL17, RPL18, RPL18A, RPL19, RPL21, RPL22, RPL23, RPL23A, RPL24, RPL26, RPL27, RPL27A, RPL28, RPL29, RPL3, RPL30, RPL31, RPL32, RPL34, RPL35, RPL35A, RPL36, RPL36A, RPL36AL, RPL37, RPL37A, RPL38, RPL39, RPL4, RPL41, RPL5, RPL6, RPL7, RPL7A, RPL8, RPL9, RPLP0, RPLP1, RPLP2, RPN1, RPS10, RPS11, RPS12, RPS13, RPS14, RPS15, RPS15A, RPS16, RPS17, RPS18, RPS19, RPS2, RPS20, RPS21, RPS23, RPS24, RPS25, RPS26, RPS27, RPS27A, RPS27L, RPS28, RPS29, RPS3, RPS3A, RPS4X, RPS5, RPS6, RPS7, RPS8, RPS9, RPSA, RRBP1, RSRC2, RSRP1, RTN3, RTN4, RXRA, RYBP, S100A10, S100A11, S100A12, S100A4, S100A6, S100A8, S100A9, SAMHD1, SAMSN1, SAP18, SARAF, SAT1, SCAF11, SCARB2, SCPEP1, SDC4, SDCBP, SEC11A, SEC14L1, SEC22B, SEC61B, SEC61G, SEC62, SELENOH, SELENOK, SELENOS, SELENOT, SELENOW, SELL, SEM1, SEPTIN7, SERBP1, SERF2, SERINC1, SERP1, SERPINA1, SERPINB1, SERPINB2, SERPINB8, SERPINB9, SERTAD1, SESTD1, SET, SETX, SF3B1, SFMBT2, SFPQ, SFT2D1, SGK1, SH3BGRL, SH3BGRL3, SH3BP5, SH3GLB1, SKAP2, SKIL, SKP1, SLA, SLAMF7, SLC11A1, SLC15A3, SLC16A3, SLC25A3, SLC25A37, SLC25A5, SLC25A6, SLC2A3, SLC2A6, SLC38A2, SLC3A2, SLC43A2, SLC5A3, SLC7A5, SLC7A7, SLTM, SMAP2, SMARCA5, SMCHD1, SMG1, SMS, SNAP23, SNN, SNRPB, SNRPD2, SNRPG, SNU13, SNX10, SNX18, SNX3, SNX6, SNX9, SOCS3, SOD1, SOD2, SON, SP100, SPAG9, SPCS2, SPCS3, SPI1, SPN, SQSTM1, SRGN, SRI, SRP14, SRRM1, SRRM2, SRSF11, SRSF2, SRSF3, SRSF5, SRSF7, SRSF9, SSR2, SSR3, SSR4, ST13, STAG2, STARD4, STAT3, STIP1, STK10, STK17B, STK4, STX11, STX4, STXBP2, SUB1, SUMO2, SYAP1, SYF2, TACC1, TAF1D, TAF7, TAGLN2, TALDO1, TAMALIN, TANK, TAOK3, TAPBP, TAX1BP1, TBCA, TBXAS1, TCF25, TCF7L2, TCIRG1, TCP1, TES, TET2, TFRC, TGFB1, TGFBI, TGIF1, TGOLN2, THAP2, THBD, THBS1, THEMIS2, TIMP1, TIMP2, TIPARP, TKT, TLE4, TLN1, TLNRD1, TLR2, TM4SF1, TM9SF3, TMA7, TMBIM4, TMBIM6, TMED5, TMEM123, TMEM165, TMEM167A, TMEM176B, TMEM258, TMEM50A, TMEM59, TMOD3, TMSB10, TMSB4X, TNF, TNFAIP2, TNFAIP3, TNFAIP6, TNFAIP8, TNFRSF14, TNFRSF1B, TNFSF13B, TNIP1, TNIP3, TOMM20, TOMM7, TOP1, TPI1, TPM3, TPM4, TPP1, TPT1, TRA2A, TRA2B, TRAF1, TRAPPC1, TREM1, TRIB1, TRIM38, TRIR, TSC22D3, TSPO, TUBA1A, TUBA1B, TUBA1C, TUBB4B, TUT7, TXN, TXNIP, TYMP, TYROBP, UBA52, UBALD2, UBB, UBC, UBE2B, UBE2D1, UBE2D3, UBE2J1, UBE2R2, UBE2S, UBL5, UBXN1, UBXN4, UCP2, UFM1, UPP1, UQCR10, UQCR11, UQCRB, UQCRH, UQCRQ, USP15, USP36, USP8, UTRN, UXT, VAMP5, VAMP8, VAPA, VASP, VCAN, VDAC1, VDAC2, VEGFA, VIM, VMP1, VPS13C, VPS28, VPS29, VSIG4, VSIR, VWF, WAC, WARS1, WAS, WASF2, WDR1, WDR26, WDR83OS, WIPF1, WNK1, WSB1, WTAP, XBP1, XIAP, XRCC5, YBX1, YBX3, YME1L1, YPEL5, YTHDC1, YTHDF3, YWHAB, YWHAE, YWHAH, YWHAZ, ZBTB1, ZBTB43, ZBTB7A, ZC3H12A, ZC3HAV1, ZDHHC20, ZEB2, ZFAND2A, ZFAND5, ZFC3H1, ZFP36, ZFP36L1, ZFP36L2, ZFYVE16, ZNF207, ZNF267, ZNF706, ZNHIT1, ZYX
